Paper: PMC10764393
Gene lists read by software from the paper's tables and supplementary files (Rummagene). Names were converted to human gene symbols, whatever the organism studied; row order is not kept.

Column: 405_2023_8278_MOESM1_ESM.xlsx-Benjamini_Hochberg-Unnamed_1; 405_2023_8278_MOESM1_ESM.xlsx-Benjamini_Hochberg-Unnamed_5; 405_2023_8278_MOESM1_ESM.xlsx-Benjamini_Hochberg-Unnamed_13; 405_2023_8278_MOESM1_ESM.xlsx-Benjamini_Hochberg-Unnamed_17; 405_2023_8278_MOESM1_ESM.xlsx-Benjamini_Hochberg-Unnamed_21
Caption: Supplementary file1 (XLSX 120 KB)
Genes (6): HAS2, ELN, HAS3, HAS1, IL10, MT-CO2
